Paper: PMC10300116
Gene lists read by software from the paper's tables and supplementary files (Rummagene). Names were converted to human gene symbols, whatever the organism studied; row order is not kept.

Column: 41420_2023_Article_1486.pdf-10-Unnamed_0
Genes (11): ATF4, DKK1, SLC1A5, SLC40A1, SCD, GOT1, PROM2, SLC7A11, ACSL4, GPX4, IREB2
